Paper: PMC5421829
Source: Rummagene, which extracts columns of genes from supplementary tables. Genes are given as human symbols even where the study used another organism, and not in the table's order.

Column: oncotarget-08-24088.nxml--Unnamed_0
Caption: clock genes that demonstrated evidence of association (P < 0.05) with MMSE scores (Table **2**)  Linear regression models of associations between the MMSE scores and 8 selective circadian clock genes, which have an evidence of association (P < 0.05)GeneARNTLCLOCKCRY2NPAS2PER2PER3RORARORB
Genes (8): BMAL1 CLOCK CRY2 NPAS2 PER2 PER3 RORA RORB
